Source: Rummagene, which extracts columns of genes from supplementary tables. Genes are given as human symbols even where the study used another organism, and not in the table's order.

Genes (155): ADCY9, AGO2, AKAP13, AKR1C1, ANKRD11, AP3D1, AQP1, ARHGAP18, AURKB, BCAP29, BCKDHB, BIK, BRD2, BUB3, CA9, CALD1, CBR3, CBX6, CCL20, CDC25A, CDK4, CDK6, CEL, CEP57, CHCHD6, CHD4, CLEC3B, CSNK1A1, CXCL1, CXCL10, CYP4X1, CYP51A1, DBR1, DCK, DDAH2, DEFA5, DIDO1, DNAJB6, DNAJC3, ECT2, EDNRB, ELOA, EPS15, FAF1, FASN, FBLIM1, FBXO9, FOXP2, GAPDH, GAS7, GCH1, GFOD1, GOLGA2, GRK5, H2AZ2, HMBS, HMGA2, HOXB8, IFNAR2, IGFBP4, IRF5, IRX2, ITGB8, ITPR2, JAG1, JAK1, KLK11, KMT2A, KSR1, LGALS8, LONP1, LRRFIP1, LUC7L3, MAD1L1, MAST4, MMP12, MRPL30, MRPL50, MTHFD1L, MTHFD2, N4BP2L1, NAV1, NBN, NCOA3, NEK4, NFAT5, NIPBL, NR2F2, NRBP2, NSD3, PALM2AKAP2, PCDHGC3, PCNA, PCSK1, PDZK1IP1, PHPT1, PIP5K1B, PKDCC, PLPP3, PPP1R10, PPP1R15B, PPP2R2A, PRAG1, PROS1, PSAT1, PTPRD, RARA, RB1CC1, RBCK1, RBM25, RBM27, REG3A, RHEB, ROBO1, RSF1, RUFY3, SAMD4B, SBSPON, SCAF11, SCG5, SEC14L1, SECISBP2L, SEPTIN10, SEPTIN6, SKAP2, SLC12A2, SLC19A2, SLC6A8, SPEN, SRRM2, STARD13, TAOK1, TCF25, TGFBR3, TGIF1, TM7SF2, TNS2, TOP1, TPP1, TRAK2, UBC, UBN1, UBXN4, UGCG, UNG, USP16, USP47, VSNL1, WARS2, WASHC4, WSB1, WWC2, WWC3, ZC3H11A, ZNF148
Column: oncotarget-06-6151-s002.xls-Hoja1-GENE
Caption: relevance in CRC. A detailed list of the 161 selected genes is depicted in **supplementary Table S3**

Genes (7): DCK, DNAJC3, NAV1, NIPBL, NSD3, PALM2AKAP2, VSNL1
Column: oncotarget-06-6151.nxml--Gene; oncotarget-06-6151.nxml--Gene_Symbol
Caption: According to the GeneOntology [**2**]  Gene profile that predicts response to chemotherapy in mCRC patientsDCKDNAJC3NAV1NIPBLPALM2VSNL1WHSC1L1

Paper: PMC4467428
